Paper: PMC5085124
Gene lists read by software from the paper's tables and supplementary files (Rummagene). Names were converted to human gene symbols, whatever the organism studied; row order is not kept.

Column: oncotarget-07-33855.nxml--Androgen_Signaling
Caption: Of 73**2**  Functional groups of 39 Genes Associated (FDR < 20%) with Clinical Recurrence in NTAPCBRCA2DARCITPR3RAGETNFRSF10BUTP23VEGFA
Genes (5): WDR19 ERBB2 AR NDRG1 FAM13C

Column: oncotarget-07-33855.nxml--Stress_Response
Caption: Of 73**2**  Functional groups of 39 Genes Associated (FDR < 20%) with Clinical Recurrence in NTAPCBRCA2DARCITPR3RAGETNFRSF10BUTP23VEGFA
Genes (7): PTGS2 JUN FOS BAG5 HSP90AB1 KLF6 PIM1

Column: oncotarget-07-33855.nxml--Cell_Adhesion
Caption: Of 73**2**  Functional groups of 39 Genes Associated (FDR < 20%) with Clinical Recurrence in NTAPCBRCA2DARCITPR3RAGETNFRSF10BUTP23VEGFA
Genes (6): AKAP1 ITGA6 DLGAP1 CADM1 RFX1 ADAM15

Column: oncotarget-07-33855.nxml--Other
Caption: Of 73**2**  Functional groups of 39 Genes Associated (FDR < 20%) with Clinical Recurrence in NTAPCBRCA2DARCITPR3RAGETNFRSF10BUTP23VEGFA
Genes (7): BRCA2 UTP23 APC VEGFA ACKR1 TNFRSF10B ITPR3
